Source: Rummagene, which extracts columns of genes from supplementary tables. Genes are given as human symbols even where the study used another organism, and not in the table's order.

Genes (12): ADAM10, TSPAN3, PDIA4, VDAC2, VDAC1, SLC25A3, PHB2, ATP5PO, KIF23, CD63, RACGAP1, HNRNPL
Column: medsci-08-00046.nxml--Unnamed_0
Caption: with some overlap, a distinct biogenesis pathway, and specific surface markers (Figure 1 and **Table 1**)  List of well-documented markers for exosomes and microvesiclesSmall EV markersCD63TSPAN3TSPNA6ADAM10Small-medium EV markersHNRNPLVDAC1VDAC2PHB2PDIA4ATP5OSLC25A3RACGAP1KIF23

Paper: PMC7712126
